Paper: PMC6614345
Gene lists read by software from the paper's tables and supplementary files (Rummagene). Names were converted to human gene symbols, whatever the organism studied; row order is not kept.

Column: fendo-10-00430.nxml--Target_s
Caption: A summary of miRNAs and their targets in the MAPK pathway is shown in **Table 1**  Summary of miRNAs affecting the main signaling pathways in thyroid cancerPTENST8SIA4SMAD4GAS1p27Kip1SMAD3RASEGFRERBB2SOS1ERK2RAF1BRAFPIK3R2MIFAKT1c-MYCAKT3mTORTGFβ1TGFβRIITGFβRISMAD2
Genes (16): AKT1, AKT3, BRAF, EGFR, ERBB2, GAS1, MAPK1, MIF, PIK3R2, PTEN, RAF1, SMAD2, SMAD3, SMAD4, SOS1, ST8SIA4
